Paper: PMC8490027
Gene lists read by software from the paper's tables and supplementary files (Rummagene). Names were converted to human gene symbols, whatever the organism studied; row order is not kept.

Column: ECAM2021-1186458.pdf-4-Unnamed_0
Genes (14): ADGRE1, ALOX15, C1QTNF7, CEBPE, CNR2, CYP7B1, DOCK1, GPR146, GUCY1A1, SLC14A1, TMC5, TRHDE, TRIP10, ZNRF1
